Paper: PMC3620901
Source: Rummagene, which extracts columns of genes from supplementary tables. Genes are given as human symbols even where the study used another organism, and not in the table's order.

Column: srep01583.nxml--Unnamed_1
Caption: of the complex component proteins (in January of 2012) and listed the results in **Table 5**  GoPubMed search results for the associations of complexes in cluster 10 with nerve tissue cancer. (Complexes with higher specificity are shown in the boldface.) Disease hits: number of PubMed papers indicating the association of searched item with diseases; neoplasms hits/rank: number of PubMed papers indicating the association of searched item with cancers and the rank of paper numbers in “All of Diseases” item of GoPubMed results. Association with nerve tissue cancer: number of PubMed papers indicating the association of searched item with nerve system diseases (box in the first row) and nerve system cancers (box in the second row) and the rank of paper numbers in “All of Diseases” and “Neoplasms by Site,” respectivelyitem searchedCCND1PARD3EmerinBCL6HDACsRNA polymerase II complexSMARCA2CDC2CCNA2VDAC1CAV1TGFB3GEMIN4SYVN1Mediator complexRAF1RasRab effec proteinSMARCA4SMARCB1VAMP2CDC6
Genes (15): BCL6, CAV1, CCNA2, CCND1, CDC6, GEMIN4, PARD3, RAF1, SMARCA2, SMARCA4, SMARCB1, SYVN1, TGFB3, VAMP2, VDAC1
